Gene lists read by software from the paper's tables and supplementary files (Rummagene). Names were converted to human gene symbols, whatever the organism studied; row order is not kept.

Genes (354): COX7A1, ICA1, FGF12, KCNH8, KLHDC2, KLHDC3, EPS15, MAPK8, KCNS3, FAM131B, DYNC1I1, VAT1L, EIF5A2, PSMG3, UBLCP1, DTD1, CACNG2, SYT11, TXNDC9, PWP2, RMND5B, HID1, EPB41L3, AIFM1, SLC4A8, KLHL22, LGI3, PTPRD, ASB13, SYT13, COPS7A, AFG3L2, AGK, PDE7B, ATP1B1, PPIA, RNMT, SLC45A1, ASPHD1, IQSEC1, NDUFS3, PCSK1, PRRT1, C6orf136, ILF3, DDHD2, PCDHA1, BEX5, NIPA1, RAB3B, EXTL1, BEX2, MARK4, PEX5L, CIDEA, DIRAS1, LMO4, RAB6B, FAM81A, GPLD1, SRA1, GABRA1, SLC25A5, TUBA4A, CPT1C, OXA1L, HERC3, ST3GAL5, NRXN3, TMX4, ANKS6, GARNL3, RAB37, SEZ6L2, CAPS2, SLC25A12, POLR2C, AMN1, CCDC9, PRPF19, UCHL5, CD99L2, IRGQ, OCIAD2, UROS, ARL6, BCAS3, BAIAP2L2, GABARAPL1, PICK1, SNX17, GALNT6, PAK1, GNB5, RASGRF1, TTLL3, ATG4D, DGKI, GRID1, NGEF, MFSD6, ZNF25, HSPA12A, PTPRS, ACTR1A, NPLOC4, SLC29A1, UNC80, ZBTB24, KIAA0513, GMPR2, ARHGEF4, IFT54, TTC13, MRAP2, GOT1, SCYL1, VAMP2, TMEM177, ANK3, RTN1, CKB, SPTSSB, NOVA1, ENO2, SLC67A1, SLC33A2, DCUN1D2, TARBP1, KIFAP3, ADSS2, EDN3, MRPS26, NELL2, ABCG4, MAT2B, NT5DC1, LPCAT4, NCALD, FAM219A, ABTB1, NIF3L1, TOP2B, NDUFV1, PPEF1, SLC6A17, IQSEC3, MLST8, G3BP2, MRPL15, SV2B, PREPL, TSC2, FRY, SUV39H1, SPG7, MORN1, HACL1, PCP4, SPON2, PVALB, LRP8, SVOP, ARHGEF2, ATP1A1, DYNLT5, SDHA, KLHL3, UBE2QL1, CAMK4, VWC2, OXR1, NDUFS1, YIF1B, CADPS2, MRI1, SCAMP5, COA1, FIBP, MFSD12, PEX11B, PAFAH1B1, SCN1B, MTMR2, SMIM43, SLC22A17, COPG1, ACTR1B, RASAL1, MAP3K9, MAPK9, DCTN1, EPHB6, FAM174B, PRPS1, CLCN4, BMERB1, CPLX1, FBLN7, DNAJC18, SNAP91, FUS, IFFO1, ATP5F1D, DTNB, PPP3CA, PES1, ADCY1, WDR25, ZNF226, CELSR2, FTSJ1, AP5B1, SLC36A1, VTI1B, RCAN2, SLC25A3, SEMA7A, MTMR7, ABCC8, TPGS2, SAE1, XPO6, ABCC12, SLC35B4, KCNIP4, FYRD1, NUAK1, MRPS9, MAP4K2, LARP6, CNTNAP1, ASH2L, TRPC1, USP5, SYNCRIP, MIB2, IDH3A, NUP210, CEND1, SURF2, DRD4, CAND2, HENMT1, VPS16, FARSA, SERPINI1, NFU1, SYT12, PIK3CB, WDR54, PARP6, ATG16L1, MRPL37, PQBP1, LIN54, AUH, DHPS, CABP1, STRBP, MYG1, SHD, UBL7, DCUN1D4, NDRG3, RHOBTB1, DHCR24, RRAGA, PNMA3, LCMT1, PPP2R5B, RNF157, C2CD5, MAP1LC3A, TRIM37, TELO2, GLMN, TOMM20, UBQLN2, SLC39A10, ANAPC5, ARMCX2, PLCXD3, UBAP1L, VAMP1, ADORA1, METTL22, SAMM50, CHGA, SULT4A1, EIF3K, PELI3, MAP2K5, TTC19, KBTBD7, VDAC3, RGS4, PCYOX1L, THEM6, CHIC1, ELOVL4, GET3, DNM1L, ATP6V1E1, ITFG1, DDX1, CEP68, NOMO1, SPRYD3, USP33, GPCPD1, TOPBP1, RCOR3, TCEAL7, DCTN2, CACNA2D3, NMRAL1, TCEAL3, PLBD2, MAGEE1, TMEM169, GAS7, DOCK3, CCDC25, OGDHL, IPCEF1, REX1BD, LANCL1, CADPS, ORC3, PREP, DLAT, PSMD7, MFN1, NOC2L, KCNAB1, OTUB1, FARSB, AP1AR, TUBG1, FBXW7, STAU2, ENY2, SPDEF, PPP2R1A, PUS7, ZNF365, TTL, GSDME, SRD5A3, TMEM160, TRIM3, TEX264, SFTPD
Column: pcbi.1009160.s002.xlsx-ASD_CTRL_DEGs_Datasets-Human_ensembl_gene_id
Caption: the database to look for gene list enrichments. Alternatively, a compiled supplemental excel spreadsheet (**S2 Table**)  Toy Dataset.Sheet 1: ASD>CTRL_DEGs_Datasets. Includes the input dataset containing the human and mouse Ensembl IDs for genes identified across 2 out of 3 human brain RNA-seq studies comparing brain samples from ASD and Controls. DEGs show higher expression in ASD compared to Control samples. Human IDs were converted to mouse IDs using BioMart. Sheet 2: ASD<CTRL_DEGs_Datasets. Includes the input dataset containing the human and mouse Ensembl IDs for genes identified across 2 out of 3 human brain RNA-seq studies comparing brain samples from ASD and Controls. DEGs show lower expression in ASD compared to Control samples. Human IDs were converted to mouse IDs using BioMart. Sheet 3: Human ASD>CTRL Results. FDR filtered (q<0.05) enrichment results are shown for all significant enrichments between ASD>CTRL DEGs and gene lists in the MGEnrichment database run using human Ensembl IDs from Sheet 1. Sheet 4: Human ASD<CTRL Results. FDR filtered (q<0.05) enrichment results are shown for all significant enrichments between ASD<CTRL DEGs and gene lists in the MGEnrichment database run using human Ensembl IDs from Sheet 2. Sheet 5: Mouse ASD>CTRL Results. FDR filtered (q<0.05) enrichment results are shown for all significant enrichments between ASD>CTRL DEGs and gene lists in the MGEnrichment database run using mouse Ensembl IDs from Sheet 1. Sheet 6: Mouse ASD<CTRL Results. FDR filtered (q<0.05) enrichment results are shown for all significant enrichments between ASD<CTRL DEGs and gene lists in the MGEnrichment database run using mouse Ensembl IDs from Sheet 2.(XLSX)  Click here for additional data file

Paper: PMC8598070
